Paper: PMC11220877
Gene lists read by software from the paper's tables and supplementary files (Rummagene). Names were converted to human gene symbols, whatever the organism studied; row order is not kept.

Column: m-11-00510-sup3.pdf-12-Unnamed_0
Genes (10): C6, POLR3G, C5, C2, C4A, C3, C12orf57, C9, CKLF, SUPT20H

Column: m-11-00510-sup3.pdf-12-Unnamed_1
Genes (9): C12orf57, C6, SUPT20H, C3, C4A, C2, MIEN1, C5, C9
